Paper: PMC4412970
Source: Rummagene, which extracts columns of genes from supplementary tables. Genes are given as human symbols even where the study used another organism, and not in the table's order.

Column: mmc1.pdf-0-Gene_1
Caption: The present analysis annotated most comprehensive data set of eutherian adenohypophysis cystine-knot genes. Among **1**  Supplementary data file 1Gene data set of eutherian adenohypophysis cystine-knot genes
Genes (10): LHB, PREB, CGB3, FSHB, GPHB5, CGA, CGB2, CGB1, TSHB, CGB5

Column: mmc1.pdf-1-Unnamed_3
Genes (7): LHB, CGA, CGB1, GPHB5, GPHA2, PREB, FSHB

Column: mmc1.pdf-2-Unnamed_0
Genes (8): CGB2, CGB3, FSHB, PREB, CGA, CGB1, GPHB5, GPHA2

Column: mmc1.pdf-3-putative
Genes (6): LHB, GPHB5, CGA, PREB, TSHB, FSHB

Column: mmc1.pdf-7-GPA2
Genes (6): FSHB, CGA, LHB, GPHA2, TSHB, GPHB5

Column: mmc1.pdf-12-putative
Genes (5): GPHB5, CGA, FSHB, TSHB, GPHA2
